Paper: PMC4002434 (part 3 of 5)
Source: Rummagene, which extracts columns of genes from supplementary tables. Genes are given as human symbols even where the study used another organism, and not in the table's order.

Column: pone.0095875.s013.xls-BP_NOR_9_hypo-exon_regions_hg18
Genes (1108): ABCA13, ABCA3, ABCA9, ABCC1, ABCC12, ABCC5, ABCC8, ABHD2, ABRAXAS2, ACAD8, ACAD9, ACSL6, ACSM6, ACTL7A, ACTN2, ACVR1, ADAM19, ADAM2, ADAM9, ADARB1, ADD1, ADGRA1, ADGRB2, ADGRG7, ADGRL1, ADTRP, AGAP5, AGO4, AGPAT3, AIDA, AK1, AKAP10, AKR7A2, ALDH1B1, ALDH5A1, ALPK3, AMZ1, ANAPC5, ANGPTL7, ANKFY1, ANKH, ANKRD26, ANKRD6, ANKS1A, ANP32E, ANTXR1, ANXA6, AOC3, AP1B1, AP2M1, AP4B1, AP5Z1, APBA2, APC, API5, APOBEC3C, ARHGAP12, ARHGAP26, ARHGAP32, ARHGAP44, ARHGEF11, ARHGEF12, ARHGEF18, ARHGEF28, ARL16, ARMC9, ARPC2, ASAP2, ASH1L, ASH2L, ASPH, ATAD2B, ATCAY, ATG16L1, ATG2B, ATG7, ATP10A, ATP11A, ATP2B2, ATP8B2, ATP9A, ATXN2L, ATXN7L1, AUTS2, BABAM1, BACH1, BAK1, BATF, BAZ1B, BCKDHA, BCL11B, BCLAF1, BEAN1, BEND7, BFSP1, BICDL1, BMAL2, BMP6, BPIFB1, BPNT1, BRF2, BROX, C16orf46, C19orf44, C2CD2, CA5A, CACNA1B, CACNA1C, CACNA1D, CACNA1I, CACNA1S, CACNB2, CACNG3, CADM1, CADPS, CALM3, CAMK2A, CAMKK2, CAMLG, CAP2, CAPN2, CAPN5, CAPRIN2, CAPZB, CARMIL1, CASKIN2, CASP8AP2, CATIP, CAVIN2, CBL, CBY1, CCDC57, CCDC88B, CCDC88C, CCDC97, CCR6, CD19, CD247, CD8A, CDAN1, CDC27, CDC45, CDC6, CDCA3, CDH3, CDKL2, CDKN2B, CDON, CELF2, CELF4, CELF5, CELSR3, CEMIP2, CEP192, CEP43, CEP89, CERS3, CFAP141, CFAP157, CFAP263, CFAP70, CFAP95, CFAP96, CGB8, CHAD, CHD1, CHD5, CHERP, CHFR, CHRNA1, CHRNA3, CHST5, CHSY1, CIDEA, CIT, CKMT1A, CLASP1, CLEC16A, CLIC5, CLINT1, CLSTN1, CLTCL1, CMIP, CMTR1, CNBD2, CNOT1, CNOT12, CNTD1, CNTNAP2, COL4A2, COL4A4, COLQ, COQ7, COQ8A, CORIN, CORO2A, COX4I1, CPAMD8, CPSF3, CPVL, CRAMP1, CRCP, CREB3L3, CRTAP, CSMD1, CSMD2, CSNK1D, CSNK2A2, CSTF1, CSTL1, CTBP1, CTC1, CTCF, CTDSPL, CTNND2, CTSH, CTTN, CXCR1, CYCS, CYFIP2, CYP4F3, CYP4V2, DAB2IP, DACT3, DAG1, DAGLB, DAO, DAW1, DAZL, DCAF5, DCLK1, DCST2, DCUN1D2, DDRGK1, DDX19B, DDX21, DDX42, DDX47, DDX55, DECR2, DELE1, DENND1A, DENND2B, DENND3, DENND5B, DFFB, DGKG, DGKI, DGKQ, DHCR24, DHRS1, DHX30, DHX37, DHX8, DIAPH1, DIS3L, DISP1, DLG5, DLGAP2, DLGAP4, DMRTA2, DMTN, DMXL2, DNAAF9, DNAH3, DNAH5, DNAH7, DNAH9, DNAI7, DNAJC21, DNMT1, DNMT3A, DNTTIP1, DOCK7, DOP1B, DOT1L, DPP6, DPP9, DPYSL3, DRC1, DRC10, DRC11, DRC4, DROSHA, DSC3, DSP, DYRK3, DZANK1, ECM1, EGFR, EHD2, EHD3, EI24, EIF2AK2, EIF3A, EIF4A3, EIF4B, EIF4ENIF1, EIF4G1, EIF5B, ELAC2, ELAPOR1, ELOVL2, EMC8, ENG, EPB41L2, EPDR1, EPG5, EPHA7, EPHB3, ERAL1, ERBB4, ERC2, ERCC6, ERMP1, ERN1, ESYT2, EVL, EXD3, EXOC4, EXOSC10, EYA2, F5, FABP6, FAF2, FAM120A, FAM135B, FAM13A, FAM177B, FAM81A, FAM90A1, FANCA, FARSB, FASN, FAT3, FBF1, FBH1, FBLN1, FBN1, FBXL17, FBXO36, FCAR, FCHO1, FCHSD1, FES, FHAD1, FHIP1B, FHOD1, FITM2, FLYWCH1, FN1, FNDC3B, FOXI2, FOXN3, FRMD4A, FRMPD2, FRRS1, FSD2, FTSJ3, GABBR2, GABPB1, GALNT15, GANC, GARIN6, GBA1, GCNT7, GDNF, GFPT2, GGA2, GGA3, GGH, GLB1L3, GLOD4, GLUD1, GNAS, GNB3, GNL3L, GNPTAB, GOLGA7B, GORASP2, GOT2, GPATCH2, GPN3, GPR135, GPR155, GPR161, GRAMD1B, GREB1, GRIA1, GRIK5, GRIP2, GRXCR1, GSDME, GSG1L, GTF2IRD2B, GTF3C6, HADH, HARS2, HAUS8, HCN2, HEATR5B, HECTD3, HECW1, HEPHL1, HERC2, HIF3A, HK1, HMGXB4, HMMR, HNRNPA1L2, HNRNPLL, HNRNPUL1, HP, HPGDS, HPS3, HRNR, HS3ST5, HTR1E, HTR2C, HTT, HYAL2, HYOU1, ICAM3, ICMT, IFT140, IGBP1C, IGF1R, IGF2R, IKBIP, IL1R2, IMMP2L, INCENP, INPP5B, INPP5K, INTS3, IPO5, IPPK, IQSEC1, IRF1, ITFG2, ITGB3, ITPR1, ITSN1, ITSN2, JAK1, JAM2, JARID2, KALRN, KAT2A, KAT6A, KAT6B, KATNAL2, KCNAB3, KCNB2, KCND3, KCNE3, KCNH3, KCNH5, KCNIP1, KCNJ15, KCTD3, KDM5B, KIAA0513, KIAA1549, KIF1C, KIF3B, KIF7, KIT, KLHDC4, KLHL3, KLK13, KLKB1, KMT2A, KNL1, KRT72, KRT84, KRTAP10-1, KRTAP8-1, LANCL2, LARP4B, LCTL, LDLR, LEO1, LGMN, LIG1, LILRA6, LILRB3, LIMCH1, LIMS1, LMAN1, LMO7, LONRF2, LPCAT4, LPIN1, LRIT1, LRP1, LRP3, LRP5, LRP8, LRPPRC, LRRC27, LRRC49, LRRFIP1, LRTM2, LSM10, LTA4H, LTK, LYRM2, LZIC, MACF1, MACROH2A1, MAD1L1, MADCAM1, MAGI1, MAMSTR, MAOB, MAP2K2, MAP3K14, MAP3K6, MAP4K1, MAP7, MAPK4, MAPK9, MAPKAPK5, MARCHF10, MARCKS, MARF1, MARK1, MASTL, MBP, MBTPS1, MCCC1, MCM10, MCM4, MCM8, MEAK7, MED13L, MED16, MED26, MEGF8, MEIG1, MELK, MEMO1, MGAT5, MGLL, MICAL1, MICAL3, MICOS10, MIER2, MINAR1, MKNK1, MLLT10, MMP20, MMP25, MOB3A, MORC1, MPRIP, MPV17L, MROH8, MRPL40, MRPS6, MRPS9, MSI2, MTF1, MTHFD1, MTHFD1L, MTIF2, MTMR3, MTOR, MTSS2, MTTP, MTUS2, MUS81, MYBPC2, MYH10, MYLK2, MYO16, MYO1F, MYO1G, MYO5C, MYO6, MYO9B, MYOM2, MYT1L, NAA60, NAT10, NAV2, NCAPH2, NCBP2, NCKAP1, NCKIPSD, NCOA5, NDNF, NDRG3, NDUFS1, NDUFS6, NECAP2, NEDD4L, NEK11, NEMF, NFASC, NFAT5, NFIC, NFKB1, NFKB2, NIBAN1, NID1, NIM1K, NIPBL, NIPSNAP1, NLRC3, NLRC4, NLRP4, NLRP5, NLRP7, NLRX1, NNT, NOA1, NODAL, NOL4L, NOL9, NOMO2, NPAS2, NPEPPS, NPHP3, NPHP4, NRG3, NRL, NRXN3, NSD3, NSG1, NSMCE1, NSUN2, NSUN6, NSUN7, NT5C1A, NT5DC3, NUCB1, NUDT5, NUP210, NUP50, NXN, OCA2, OGA, OGDH, OPRK1, OR2A12, OR4E2, OSBPL2, OSBPL3, OSBPL5, OSCAR, OVOL2, PABPC1L, PAEP, PANX1, PARM1, PARN, PARP16, PBK, PCBP3, PCDH1, PCDHB1, PCDHGA2, PCDHGB4, PCLO, PCNT, PDE4C, PDGFC, PDGFRB, PDZD7, PEG3, PES1, PEX5, PFAS, PFDN1, PGAP4, PGM2, PGM2L1, PHF2, PHF20, PHF3, PHLDA1, PHLDB3, PHLPP2, PI16, PI4KA, PIGG, PIGX, PIK3C2B, PIN1, PIPOX, PITPNC1, PKD1, PKD1L2, PKHD1L1, PKLR, PLA2G1B, PLA2G6, PLEKHB2, PLPPR3, PLXNA2, PLXNC1, PMS1, PNISR, POC1A, PODXL2, POGLUT1, POLE, POLR1A, PPARD, PPFIA3, PPFIA4, PPP1R13B, PPP1R16B, PPP2R2B, PPP2R2C, PPP3CC, PRCD, PRDM2, PRICKLE2, PRKAB1, PRKAG2, PRKCA, PRKCE, PRKCG, PRKD3, PRKDC, PRMT8, PROSER1, PRPF19, PRPF8, PRR35, PSMB6, PSMD12, PSME3, PTBP1, PTCD3, PTGER4, PTGFRN, PTGS2, PTPA, PTPN18, PTPRE, PTPRJ, PTPRT, PTRH1, PTTG1IP, PUS7, RAB36, RAB3A, RAB5C, RABEP2, RALGAPA1, RALGPS1, RAMAC, RANBP10, RAP1GAP2, RAPGEF1, RAPH1, RBCK1, RBM25, RBM6, RCL1, RETREG3, RFC3, RGS3, RHBDL3, RHEB, RHEBL1, RINT1, RIOK2, RLBP1, RNASEH2A, RNASEH2C, RNASET2, RNF144B, RO60, RPA1, RPL13A, RPL19, RPS6KA2, RPUSD3, RRAGD, RSAD2, RSPH1, RTF1, RTN4IP1, RUBCN, RWDD2A, RYR1, RYR2, SAFB2, SAGE1, SAMD1, SAMD11, SAMD4A, SAMTOR, SARS2, SATB1, SBNO2, SCN2A, SCN5A, SCO2, SCTR, SDC1, SDK1, SEC23B, SEC23IP, SEC31A, SEC31B, SECISBP2, SEL1L3, SELENOF, SEMA5B, SEPHS1, SEPTIN12, SERGEF, SETBP1, SETD4, SEZ6L, SF3B6, SFSWAP, SFXN1, SGIP1, SHANK1, SHANK2, SHANK3, SHMT1, SIAE, SIDT2, SIMC1, SIN3B, SIPA1L2, SIPA1L3, SIRT1, SLC15A1, SLC16A6, SLC22A10, SLC22A13, SLC22A8, SLC25A18, SLC30A5, SLC35D4, SLC36A1, SLC37A3, SLC38A6, SLC39A4, SLC41A3, SLC44A2, SLC5A3, SLC7A2, SLC7A8, SLC9A1, SLCO3A1, SLF1, SLX4, SMARCA2, SMARCAL1, SMARCC1, SMARCC2, SMC1B, SMG5, SMIM13, SMIM21, SMOC2, SNAP47, SNRNP35, SNRNP70, SNX27, SORBS1, SORCS2, SORL1, SOX18, SPAG7, SPATA17, SPATA2, SPATA31D1, SPATA31H1, SPEN, SPG7, SPIRE1, SPR, SPTAN1, SPTBN4, SPTBN5, SPTLC1, SRCAP, SRFBP1, SRGAP3, SRL, SRP72, SRPX2, SRRM1, SS18L1, ST3GAL1, ST6GALNAC3, ST8SIA6, STAM2, STAR, STAU1, STC1, STK32B, STK32C, STX18, SULT1C4, SUMO3, SUPT5H, SUZ12, SVEP1, SYBU, SYK, SYNE1, SYNE2, SYNRG, SYT12, SYT3, SYT7, TACC2, TADA2A, TANC2, TBC1D26, TBC1D28, TBC1D2B, TBCCD1, TBK1, TBP, TCP10L, TECPR1, TECPR2, TECTA, TENM2, TENM4, TESK2, TET3, TFIP11, TG, TIAM2, TICAM1, TIGD7, TIMM44, TIMP4, TLE1, TLE3, TLK2, TLN2, TM9SF4, TMC5, TMED3, TMEM127, TMEM130, TMEM132A, TMEM132D, TMEM150B, TMEM170A, TMEM209, TMEM25, TMEM270, TMEM59L, TMEM63C, TMEM67, TMEM71, TMOD3, TMUB2, TNFSF9, TNIP2, TNPO2, TNRC18, TNRC6A, TNS4, TOMM40, TOR1B, TPM2, TRAF2, TRAF3, TRAF5, TRAK1, TRAPPC1, TRAPPC12, TRIM14, TRIM37, TRIM4, TRIM41, TRIO, TRIOBP, TRIP10, TRRAP, TSC2, TSEN2, TSG101, TSKS, TSLIG1, TSPEAR, TSPOAP1, TTC13, TTC7A, TTI1, TTLL12, TTLL13, TTN, TUBA8, TXLNB, TXNDC11, TXNL4B, TYK2, U2SURP, UBAP2L, UBE2F, UBE2O, UBE3C, UBN1, UBR4, UHMK1, UHRF2, UMODL1, UNC119B, UNC13B, UNC79, UNK, UPF1, URB1, URM1, USP13, USP25, USP30, USP43, USP5, USP6, USP6NL, USP8, UTP11, UTP20, UTP4, UVSSA, UXS1, VHL, VPS13B, VPS13D, VPS33B, VPS45, VPS8, VTI1A, VWA2, WDR12, WDR24, WDR27, WDR35, WDR73, WDR88, WRAP73, WWC1, XIRP2, XKR4, XPNPEP3, XPO6, XRCC1, XYLT1, YBEY, YJU2, ZBTB7A, ZC3H13, ZCCHC7, ZDHHC14, ZDHHC18, ZFAND3, ZFC3H1, ZFP64, ZFPM2, ZFR2, ZFYVE21, ZIM2, ZKSCAN7, ZMIZ1, ZNF114, ZNF124, ZNF135, ZNF14, ZNF177, ZNF223, ZNF239, ZNF263, ZNF284, ZNF333, ZNF334, ZNF383, ZNF445, ZNF454, ZNF467, ZNF473, ZNF534, ZNF546, ZNF554, ZNF585B, ZNF616, ZNF662, ZNF667, ZNF696, ZNF70, ZNF74, ZNF746, ZNF750, ZNF770, ZNF772, ZNF777, ZNF80, ZNF837, ZP1, ZZEF1

Column: pone.0095875.s013.xls-BP_NOR_9_hypo-threeUTR_regions_hg18
Genes (281): ABCC5, ACAD8, ACSM6, ACTL7A, ADD1, AKR7A2, ALDH1B1, ALPK3, AMZ1, ANGPTL7, APBA2, APC, ARHGAP12, ARHGAP32, ARHGEF12, ARL16, ARMC9, ATCAY, ATP9A, BEAN1, BEND7, BFSP1, C16orf46, C19orf44, CACNA1B, CACNA1C, CACNG3, CADM1, CALM3, CAMK2A, CAMLG, CASKIN2, CAVIN2, CCDC88B, CD19, CD8A, CDC6, CDCA3, CDKN2B, CELSR3, CEMIP2, CEP89, CFAP157, CGB8, CHAD, CHERP, CHRNA1, CHST5, CLIC5, CNBD2, CNOT12, COL4A2, CSNK2A2, CSTF1, CSTL1, CXCR1, CYCS, CYP4F3, DACT3, DCAF5, DCLK1, DCUN1D2, DDX42, DDX47, DENND5B, DHCR24, DHRS1, DLG5, DLGAP2, DMRTA2, DPP6, DPYSL3, DRC10, DSC3, DSP, EMC8, EPDR1, ERAL1, ERC2, EXOC4, FABP6, FANCA, FASN, FBLN1, FBXL17, FOXI2, FOXN3, GABBR2, GGA2, GNAS, GNB3, GNL3L, GOLGA7B, GORASP2, GPN3, GPR135, GRAMD1B, HIF3A, HPGDS, HS3ST5, HTR1E, HTR2C, HTT, HYAL2, ICMT, IKBIP, IMMP2L, IPPK, IRF1, ITFG2, ITGB3, KCNAB3, KCND3, KCNE3, KIAA1549, KRTAP8-1, LILRA6, LILRB3, LONRF2, LRPPRC, LRRC27, LRTM2, LSM10, MACROH2A1, MAPK4, MARCKS, MCM10, MELK, MGLL, MICOS10, MMP25, MOB3A, MPV17L, MRPL40, MRPS9, MYLK2, MYO1G, MYO9B, NAT10, NCAPH2, NCBP2, NCKIPSD, NDUFS6, NEK11, NFAT5, NFKB2, NLRC3, NOA1, NRXN3, NSG1, NT5DC3, NXN, OGDH, OSCAR, PAEP, PARN, PCBP3, PCLO, PDE4C, PDGFC, PEX5, PGAP4, PHF20, PHF3, PHLDA1, PIGG, PIK3C2B, PIPOX, PKLR, PLA2G1B, PLPPR3, PNISR, PPARD, PPFIA3, PPP1R13B, PPP1R16B, PPP2R2B, PRDM2, PRKAB1, PRKAG2, PRKCA, PRMT8, PSMD12, PTBP1, PTPRJ, PTRH1, PTTG1IP, RAB36, RALGAPA1, RAPH1, RGS3, RHEB, RPA1, RPUSD3, RTF1, RWDD2A, SAMD4A, SARS2, SATB1, SCO2, SDC1, SEC31B, SELENOF, SERGEF, SETBP1, SETD4, SF3B6, SLC22A10, SLC22A8, SLC25A18, SLC39A4, SLC5A3, SLC7A8, SLX4, SMIM13, SNAP47, SNRNP35, SORCS2, SOX18, SPATA2, SPR, SPTBN4, SPTLC1, SRL, SS18L1, ST3GAL1, STAR, STX18, SULT1C4, SYNRG, TANC2, TBC1D2B, TBP, TECPR2, TLE1, TLK2, TMC5, TMEM127, TMEM132A, TMEM25, TMUB2, TNRC6A, TOMM40, TRAF2, TRAK1, TRAPPC1, TRAPPC12, TRIM14, TRIM4, TRIM41, TSPOAP1, TTI1, TXNL4B, UBE2F, UBR4, UVSSA, VHL, VWA2, XIRP2, XKR4, ZBTB7A, ZDHHC14, ZFYVE21, ZKSCAN7, ZMIZ1, ZNF14, ZNF263, ZNF333, ZNF467, ZNF473, ZNF546, ZNF554, ZNF662, ZNF696, ZNF70, ZNF750, ZNF770, ZNF772, ZNF777, ZNF80, ZNF837

Column: pone.0095875.s013.xls-BP_NOR_24_hyper-promoter_regions_hg18
Genes (79): ABO, ADAMTS2, ANG, AQP7, BCAS3, BICC1, BMP1, C1QTNF1, CACNA1E, CATSPERB, CHP2, CIAO1, CLCNKA, CLCNKB, COL1A2, CRABP1, CSPG4, DDX11, DGUOK, EDN2, EPX, FAM170A, FAM20A, FKBP6, FOSB, FSD1, GET1, GNAT3, HBZ, HPGD, HSPB7, IGDCC4, IQCF2, ITPR1, JRK, KLK3, KRT13, LGALS3BP, LMO1, LPIN3, LRRC30, LY9, MAP2K5, MROH9, NPHS1, PDLIM3, PIEZO2, PLA2G3, PLCB2, PLEKHF1, RAB37, RAET1E, RASGRP3, RFLNA, RNF215, RPGRIP1, S100A7A, S100Z, SF3B1, SFTPC, SH2B1, SLC22A23, SMIM13, SPAM1, SPECC1, SYS1, TAFA4, TFCP2L1, TIMP3, TMIGD2, TMTC1, TNNI3, TPST2, TRAF3IP2, TRIM50, TTC7B, UNC5A, ZNF530, ZNF585B

Column: pone.0095875.s013.xls-BP_NOR_24_hyper-fiveUTR_regions_hg18
Genes (20): ANG, AQP7, CLCNKA, CLCNKB, DDX11, FAM170A, HBZ, JRK, KRT13, LY9, MAP4K4, PALLD, PFKFB4, PIEZO2, PNPLA7, PRDM1, S100Z, SPAM1, TDRD5, ZNF177

Column: pone.0095875.s013.xls-BP_NOR_24_hyper-exon_regions_hg18
Genes (149): AASS, ABCF2, ACLY, ACSM4, ADAMTS4, ALKAL2, AMBN, ANG, ANKRD27, AQP6, AQP7, ARAP1, ASIC2, ASTL, ATP13A3, ATP6V0A4, ATP6V1B1, BBS1, BCAS3, BMP1, BTBD17, C1R, CACNA2D3, CARMIL3, CATSPERB, CCDC144A, CCDC93, CD164L2, CDCP1, CDKL4, CHRNA3, CHST3, CIT, CLCNKA, CLCNKB, CLSTN2, CPPED1, CRACR2A, CUX2, CXCL12, DAPP1, DCN, DDX11, DNAAF3, DNAH12, DNAH14, DNAH9, EGLN3, FAM120B, FAM135B, FAM170A, FHIT, FKBP6, FKTN, FN1, FOXP1, GABRA3, GALNT14, GALNTL5, GANC, GIGYF2, GKAP1, GNAT3, GPD1, GRIK4, HBZ, HIBADH, HPDL, HPGD, INAVA, IQCF2, ITGA9, ITPR1, JRK, KATNIP, KRT13, LCK, LGALS14, LRRC30, LY9, MACC1, MAP4K4, METAP1, MICU3, MYO1B, NBAS, NBPF1, NBPF9, NPHS1, NR1I2, PALLD, PAX8, PDPR, PFKFB4, PIEZO2, PKD1L1, PKD1L2, PLA2G3, PLA2G4A, PLEKHH1, PNLIPRP2, PNPLA7, PPFIA4, PRDM1, PROK1, RAB37, RABGGTA, RBM19, RELN, RNASE4, ROBO3, RPS6KA5, RYR1, S100Z, SCN10A, SCN5A, SDHAF4, SDK1, SDSL, SEC14L3, SERPINB8, SFTPC, SIRPG, SLC22A1, SLC2A4, SLC36A2, SLC5A4, SMG9, SORCS1, SPAM1, SPDYE3, STAT6, SYNE2, TBX6, TDRD5, TIE1, TLN2, TMPRSS6, TNC, TNRC6B, TREML4, TRPM6, TTN, TUFM, ZDHHC24, ZFPL1, ZNF177, ZNF469, ZNF530

Column: pone.0095875.s013.xls-BP_NOR_24_hyper-intron_regions_hg18
Genes (632): AASS, AATF, ABCB1, ABCC4, ABI2, ABLIM1, ABO, ACBD6, ACLY, ACOT11, ACOXL, ACSM2A, ACSM4, ADAM12, ADAM2, ADAM28, ADAMTS4, ADARB2, ADD2, ADGRG6, ADGRL2, ADK, AFG1L, AFG2A, AGBL4, AGPAT3, AGTPBP1, AHNAK, AKR1B15, ALCAM, ALKAL2, AMBN, AMMECR1, ANG, ANKRD27, ANO2, ANO4, AOPEP, AP1S3, AP3B1, AQP6, AQP7, ARAP1, ARHGAP24, ARHGEF3, ARID3B, ARMC2, ARSG, ASIC2, ASTL, ASTN2, ATE1, ATF7IP2, ATP13A3, ATP6V0A4, ATP6V1B1, ATP9B, AUTS2, B4GALT1, BANK1, BBS1, BCAS1, BCAS3, BICC1, BMP1, BMP5, BOLA2, BSPH1, BTBD17, BTBD9, C11orf65, C1R, C8orf34, CAB39L, CACHD1, CACNA1E, CACNA2D1, CACNA2D3, CADPS2, CALD1, CAMK2A, CAMKMT, CAMTA1, CAPN3, CAPZB, CARMIL1, CARMIL3, CATSPER3, CATSPERB, CBLB, CBLC, CCDC144A, CCDC178, CCDC3, CCDC39, CCDC63, CD247, CD36, CD48, CD96, CDCP1, CDH13, CDKL4, CDYL, CEACAM20, CEP112, CEP128, CEP135, CERCAM, CFAP43, CFAP77, CHCHD3, CHD2, CHRM3, CHRNA3, CIT, CLCF1, CLCNKA, CLCNKB, CLEC18C, CLIP2, CLPB, CLSTN2, CMC1, CNIH4, CNTLN, CNTN4, CNTN5, CNTNAP2, COG3, COL21A1, COL22A1, COL26A1, COMMD1, COTL1, CPA6, CPEB3, CPNE4, CPPED1, CPVL, CRACR2A, CRMP1, CRPPA, CSMD1, CSMD3, CSNK1G1, CTNNA2, CUBN, CXCL12, CYP2C18, CYP2C19, CYP39A1, CYRIB, DAB1, DBF4B, DCDC1, DCLK1, DCN, DDX11, DEUP1, DGKI, DHX57, DISC1, DNAAF3, DNAH11, DNAH12, DNAH14, DNAH9, DNHD1, DOCK5, DPP10, DPP6, DSCAML1, DYTN, ECE1, EEFSEC, EFCAB12, EFCAB6, EGFR, EGLN3, EHD4, EIF2AK4, EIPR1, ELMO1, ELOVL7, EML1, ENOX2, ENTHD1, ENTREP2, EPB41L1, EPHB1, ERBB4, ERCC1, ERI3, ESRRG, EVC, EXOC2, EYA1, EYA2, EYS, F10, FAM117B, FAM120B, FAM170A, FAM185A, FAM194C, FAM76A, FANCC, FANCM, FARS2, FBXL13, FGF13, FHIT, FHOD3, FKBP6, FKTN, FMNL2, FN1, FNDC3B, FOXB1, FOXP1, FRAS1, FSTL5, GABRA3, GABRB3, GABRR1, GALNT13, GALNT14, GALNTL5, GAREM1, GAS2, GBE1, GEMIN5, GGT5, GIGYF2, GIMAP8, GINS1, GKAP1, GMPR, GNAI2, GNAT3, GNG12, GNG4, GPD1, GPR176, GREB1L, GRIA4, GRIK4, GRM7, GSPT1, GUCD1, HBZ, HCAR1, HCN1, HCRTR2, HECW1, HELQ, HERC5, HHAT, HIBADH, HPGD, HPGDS, HS3ST3A1, HS3ST4, HS6ST3, HYDIN, IFRD1, IGF1, IGF2BP2, IGFBP2, IGSF21, IL19, IL5RA, INAVA, INMT, INPP4A, INPP4B, INSL6, INVS, IQCF1, IQCF2, IQCK, ITGA11, ITGA8, ITGA9, ITGAM, ITGB6, ITPR1, JPH1, JPH2, JRK, KAT6B, KATNBL1, KATNIP, KAZN, KCNH5, KCNH6, KCNIP4, KCNJ5, KCNK2, KCNQ5, KCTD8, KIAA1210, KIAA1217, KRT13, KRT86, L3MBTL4, LAMB4, LAPTM4B, LARGE1, LCK, LGALS14, LGR6, LHFPL3, LMO1, LMX1A, LPIN3, LPXN, LRFN2, LRGUK, LRRC4C, LRRTM4, LY9, MACROD2, MAMDC2, MAN1C1, MAP2K5, MAP4K4, MAPK4, MCC, MCHR2, MCM2, MCTP1, MECOM, MEIS1, MEOX2, METAP1, MGA, MIA2, MICU1, MICU3, MMP24, MMP9, MOB2, MTARC1, MTUS2, MVK, MYO16, MYO1B, MYO3B, MYOCD, MYT1L, NBAS, NBPF1, NBPF11, NBPF9, NCALD, NDRG4, NDST4, NDUFAF6, NEK10, NEK6, NELL2, NEO1, NFX1, NINL, NKAIN2, NKAIN3, NOX5, NPAS1, NPHS1, NR1I2, NRG1, NRG3, NRG4, NTM, NTRK3, NUBPL, NUP210L, NXPH1, NXPH2, NYAP2, NYNRIN, OBSCN, OLFML2B, OPCML, OR8U1, OSBP2, OSBPL3, P3H2, PACRG, PALLD, PAPPA2, PARD3B, PARG, PATJ, PAX8, PBX4, PCDH7, PCNX2, PDE6D, PDPR, PDZD2, PEX7, PFKFB4, PGR, PHAX, PHLDB1, PID1, PIEZO2, PIK3R6, PKD1L1, PKD1L2, PKP4, PLA2G3, PLA2G4A, PLAAT5, PLCG2, PLEKHH1, PLEKHH2, PNLIPRP2, PNPLA7, POLR3B, POTEH, PPARD, PPFIA4, PPM1E, PPM1H, PPP1R17, PPP1R9A, PRDM1, PRIM2, PRKN, PRLR, PROM1, PSD2, PTCHD4, PTH2R, PTPN3, PTPRC, PTPRD, PTPRF, PTPRG, PTPRM, PTPRT, PTPRZ1, PXYLP1, RAB11FIP3, RAB37, RAB3IL1, RABGGTA, RAD21L1, RAD50, RAD51B, RASGRP3, RBFOX1, RBM19, RBMS3, RELN, RERG, RFLNA, RHBDL2, RHEX, RIT2, RNASE4, RND3, RNF135, ROBO1, ROBO3, RP2, RPS6KA5, RRP15, RSRC1, RUNDC3B, RUNX1, RYR1, RYR2, S100Z, SARM1, SAXO1, SCAF4, SCAPER, SCHIP1, SCML4, SCN10A, SCN5A, SDHAF4, SDK1, SDSL, SEC14L3, SEMA6D, SERPINB7, SERPINB8, SET, SEZ6, SEZ6L2, SFTPC, SGCZ, SH2D4A, SH3PXD2A, SH3TC2, SHANK2, SHLD2, SIRPG, SKAP2, SLC15A2, SLC22A1, SLC22A23, SLC23A2, SLC24A4, SLC2A4, SLC30A8, SLC35A3, SLC36A2, SLC39A11, SLC5A10, SLC5A4, SLC5A8, SLC60A1, SLCO2A1, SLIT1, SLIT3, SLTM, SMG9, SMOX, SMURF2, SMYD3, SNTB1, SNX25, SNX29, SORCS1, SOX6, SPAM1, SPATS2, SPDYE3, SPECC1, SPTB, SRGAP3, ST6GAL1, STAT4, STAT6, STK3, STK31, SULF2, SUPT3H, SVOPL, SYK, SYN2, SYN3, SYNE1, SYNE2, SYNPO, SYT10, SYT14, SYTL3, TACC2, TAFA2, TANC1, TAOK1, TATDN1, TBC1D22A, TBC1D5, TBX19, TBX6, TCEANC2, TDRD5, TENM2, TENM4, THOC5, TIAM2, TLL1, TLN2, TMEM127, TMEM132D, TMEM232, TMIGD2, TMPRSS11B, TMPRSS13, TMPRSS6, TNC, TNFRSF13B, TNKS, TNRC6B, TOX, TP53INP1, TPRG1, TRAF3, TRAPPC9, TREML4, TRHDE, TRIM62, TRMT11, TRPM3, TRPM6, TSHZ2, TTC29, TTLL11, TTLL4, TUBGCP3, TUFM, TUSC3, TYW1B, UACA, UBAC2, UBE2Q2, UBOX5, USP13, UTRN, VEGFD, VGLL4, VIPAS39, VPS41, VSIG10, VWDE, WDR70, WDR72, WFDC8, WNK3, WNT3A, WWOX, XKR6, XRN2, ZBTB21, ZC3H3, ZDHHC24, ZFAND6, ZFYVE9, ZNF177, ZNF385D, ZNF398, ZNF423, ZNF530

Column: pone.0095875.s013.xls-BP_NOR_24_hyper-threeUTR_regions_hg18
Genes (39): ABCF2, AMBN, ANG, AQP6, ATP6V1B1, CCDC144A, CCDC93, CD164L2, CHST3, CLSTN2, CUX2, CXCL12, DAPP1, DNAAF3, EGLN3, GABRA3, GANC, HPDL, HPGD, IQCF2, MACC1, PAX8, PDPR, PKD1L2, PNLIPRP2, PROK1, ROBO3, SDHAF4, SERPINB8, SIRPG, SLC2A4, SLC36A2, SMG9, TBX6, TIE1, TNRC6B, TREML4, ZFPL1, ZNF469

Column: pone.0095875.s013.xls-BP_NOR_24_hypo-promoter_regions_hg18
Genes (11): AASS, DNHD1, FAM110A, FCMR, H2AC6, PDE4C, PRKG1, RCC2, SMIM26, ZBTB20, ZSWIM1

Column: pone.0095875.s013.xls-BP_NOR_24_hypo-fiveUTR_regions_hg18
Genes (7): AASS, DNHD1, LYPD6B, PRKG1, RBM23, SEMA5B, TEKT3

Column: pone.0095875.s013.xls-BP_NOR_24_hypo-exon_regions_hg18
Genes (40): AASS, ABHD12B, AFG2A, AGBL3, AGR3, AP5M1, ASPM, CLXN, COL27A1, CRNKL1, DNAH11, DNHD1, DTHD1, FOXN3, HMCES, HYDIN, IQCH, LONRF1, LRBA, LRRIQ1, LYPD6B, MACC1, PIAS4, PRKG1, PTPRM, RBM23, RNF169, SEMA5B, SV2C, SYNE2, TEKT3, TIAM2, TLL1, TMPRSS15, TSC22D2, UQCC1, ZDHHC2, ZMYM2, ZNF197, ZSWIM3

Column: pone.0095875.s013.xls-BP_NOR_24_hypo-intron_regions_hg18
Genes (262): AASS, ABCC4, ABHD12B, ABHD17B, ABI2, ABTB3, ACYP2, ADAM32, ADAMTS14, ADAMTS6, AGBL1, AGBL3, ALDH6A1, ALK, ANKRD55, ANXA6, AP3S1, AP5M1, ARHGAP24, ARHGAP44, ASIC2, ASPM, ASTN1, ATP6V1A, BBOF1, BCL2L13, BCL2L14, BHLHE40, BIRC6, BOC, CACNA1B, CACNB4, CADPS, CAMK2D, CATSPERG, CCDC178, CCDC7, CD2AP, CDC34, CDH10, CDKAL1, CDKL3, CEP55, CFAP20DC, CFAP299, CHN1, CIT, CLCN3, CLDN20, CLRN1, CLXN, CLYBL, CNKSR3, CNTN4, CNTNAP5, COL23A1, COL25A1, COL27A1, CREB5, CREBBP, CRNKL1, CRTC3, CSMD2, DAAM1, DACH1, DDX60L, DGKI, DHFR, DIP2C, DNAH11, DNAH6, DNHD1, DOK5, DOK6, DPP10, DST, DTHD1, DYSF, EEFSEC, EFHD1, EGFR, ELAC1, ELL, EPHA7, EPM2A, ERC1, ERG, FAM110A, FAM184A, FAT3, FBXL7, FMO5, FOXN3, FOXP1, FRMD4A, FRMD4B, FRMPD1, FSIP1, GABRP, GABRR3, GALNT2, GAS2, GDF5, GFRA1, GLIS3, GMDS, GPC5, GPC6, GRIN2B, GTF2IRD2B, HMCES, HPSE2, HRH1, HYDIN, IQCH, IQCJ, IQCK, JAZF1, KATNAL2, KCNA2, KCNH8, KCNMB3, KCTD2, KHDRBS2, KIF14, KLF12, KLF17, KMT2C, LAMA2, LARP4, LBH, LDLRAD4, LGR6, LONRF1, LRBA, LRP1B, LRP6, LRRIQ1, LRRTM4, LYPD6B, LYRM4, M1AP, MACROD2, MAML2, MARCHF1, MECOM, MIA3, MORC1, MSI2, MSRA, MTA3, NBPF11, NCOR2, NEGR1, NEK11, NEK7, NELL1, NLGN1, NR3C2, NTN4, OSBPL9, PALMD, PBX3, PCLO, PCSK5, PDE11A, PDE3B, PDE4C, PDE4D, PDLIM5, PDSS2, PDZD2, PHLPP1, PIAS4, PKIB, POLD3, PPFIA2, PPM1L, PPP1R13B, PPP3CC, PREX2, PRICKLE1, PRKCZ, PRKG1, PSIP1, PTPRD, PTPRM, PXDN, RAB27A, RAB8B, RAD51B, RASAL2, RBFOX3, RBKS, RBM23, RBM47, RGS9, RHBDD1, RMDN1, RNF169, ROBO1, ROR2, RPGRIP1, RRAGC, RTN4RL1, RUNX1, RYR3, SCHIP1, SEMA5B, SGCD, SGCZ, SLC14A2, SLC27A6, SLC30A10, SLC8A3, SLCO3A1, SLK, SMG7, SPAG16, SPIRE1, SRBD1, ST6GALNAC3, STARD3NL, STK33, STK38L, SUGCT, SV2C, SYCP2L, SYNE2, TCF12, TECTB, TEKT3, TENM2, TFB1M, TLL1, TMEFF1, TMPRSS15, TOX3, TRAPPC9, TRAT1, TSHR, TTL, UBE2L3, UBXN4, UQCC1, USP33, USP54, USP6NL, VEGFC, WDR76, XPNPEP3, XRCC5, XRRA1, XTBD1, ZBTB20, ZDHHC2, ZMYM2, ZNF197, ZNF365, ZNF479, ZNF827, ZSWIM5

Column: pone.0095875.s013.xls-BP_NOR_24_hypo-threeUTR_regions_hg18
Genes (8): AFG2A, AGR3, CRNKL1, IQCH, MACC1, TIAM2, TSC22D2, ZSWIM3

Column: pone.0095875.s017.xls-工作表1-Unnamed_1
Caption: [58] and 22q11.22 [59] which were considered as “hot spots” for SC and BP (**Table S8**)  Ten DMR-related genes confirmed in peripheral blood samples.(XLS)  Click here for additional data file
Genes (10): ATXN7L1, CACNA1S, CARS1, FAM110A, HOXB1, NEBL, NTSR1, PRAME, SPATA24, TNNI3

Column: pone.0095875.s014.xls-cmpExprsSC_NOR_9-up
Caption: were identified in the BA9 and BA24 regions of BP, respectively (Table S2 and **Table S5**)  Differentially expressed genes in different comparisons.(XLS)  Click here for additional data file
Genes (720): A1BG, A2ML1, ABCA1, ABHD3, ACKR1, ACKR3, ACOT1, ACOX2, ACSBG1, ACSL5, ACSS3, ADAMTS1, ADAMTS2, ADAMTS9, ADCYAP1R1, ADGRA3, ADGRG1, ADGRL4, ADGRV1, ADORA2B, AEBP1, AFAP1L1, AFF1, AGAP9, AGT, AHCYL2, AHNAK, AK4, ALDH1L1, ALDH6A1, AMOT, ANGPT2, ANGPTL4, ANKDD1A, ANO2, ANO6, ANTXR1, ANXA1, ANXA2, APCDD1, APOL1, APOL4, APOL6, APOLD1, AQP4, ARHGAP29, ARHGAP42, ARHGEF26, ARL4A, ARL9, ARRDC3, ARSJ, ASB3, ASPM, ATF7IP2, ATL3, ATOH8, ATP13A4, ATP1A2, ATP1B2, ATP6V1C2, AXL, B4GALT1, BAG3, BATF2, BBOX1, BCAR3, BCL2, BCL3, BCL6B, BCO1, BHMT2, BIRC3, BMP4, BMPR1B, BNIP2, BOC, BRWD3, BTBD17, BTG1, BTN2A2, C1R, C1RL, C1S, C5AR1, C7, CACHD1, CALCRL, CAPS2, CARD16, CARMIL1, CARTPT, CASP4, CASP6, CASP7, CCDC102A, CCDC62, CCDC8, CCN1, CCNA2, CCNJL, CD14, CD302, CD44, CD96, CDC14A, CDC6, CDCA4, CDK2, CDKN1A, CDKN2C, CEBPD, CEMIP, CENPC, CENPF, CEP128, CFAP70, CFB, CFH, CFI, CHDH, CHI3L1, CHIC2, CHORDC1, CHRDL1, CHST14, CHST3, CHSY1, CLDN10, CLIC2, CLSPN, CMYA5, CNN3, CNTNAP3, COL1A2, COL4A2, COL6A2, CPAMD8, CPXM2, CRB1, CRISPLD1, CRISPLD2, CRX, CRYBG3, CTNNAL1, CUBN, CYBRD1, CYP11A1, CYP1B1, CYP2U1, CYP7B1, DAPP1, DDIT4, DDIT4L, DDR2, DDTL, DDX60, DDX60L, DERL2, DHRS3, DIAPH2, DLL4, DNAH14, DNAH5, DNAJC25-GNG10, DNALI1, DNMBP, DNMT3B, DOCK7, DOK1, DPY19L3, DRAM1, DRC1, DRC3, DSC2, DSCC1, DSE, DSG2, DSP, DTNA, DUSP19, ECM2, EDA, EDN1, EDNRB, EFEMP1, EFNB1, EGFR, EHF, ELK1, ELOVL2, EMILIN1, EMP1, EMP3, EMX2, ENKUR, ENPEP, ENTPD2, ENTREP1, EPB41, EPHX1, ERBB2, ERCC4, ESRP2, ETNPPL, EYA1, EYA2, EZR, F3, FABP5, FAM162B, FANCE, FAT1, FAT4, FBLN1, FBXO30, FBXO40, FBXO5, FCAR, FCGBP, FCGR2A, FCHO2, FERMT2, FGD6, FGF2, FGFR3, FGFRL1, FGL2, FGR, FHDC1, FIGN, FILIP1L, FKBP5, FLNA, FMO2, FMOD, FNDC3B, FOSL2, FOXC1, FOXO1, FREM2, FSD1L, FSTL1, FXYD5, FZD4, FZD7, GABRE, GABRG1, GADD45A, GADD45B, GADD45G, GALNT12, GAN, GAS1, GBP1, GBP2, GBP3, GCNA, GEM, GGACT, GIMAP5, GJA1, GJB6, GLI3, GLIS3, GMNN, GNA13, GNG12, GOLGA8B, GOLIM4, GPAM, GPC5, GPC6, GPNMB, GPR4, GPR6, GPR83, GRAMD1C, GRAMD2B, GRIN2C, GSDMB, H2BC5, H3-3A, HAPLN3, HBB, HELQ, HELZ2, HEPH, HERC5, HIF3A, HSPA1A, HSPA1B, HSPB1, HSPB3, HTR1F, ICAM1, ID4, IFI44, IFI6, IFIH1, IFITM1, IFITM2, IFITM3, IGDCC4, IGFBP4, IGFBP5, IGFLR1, IKZF2, IL17RB, IL32, IL33, IL4R, IL6R, IMPA2, IMPG1, INMT, IRAG1, IRAK3, IRF1, IRF7, ISG15, ISG20, ISLR, ITGA1, ITGA10, ITGA11, ITGA5, ITGAV, ITPKB, ITPKC, ITPR2, ITPR3, ITPRIP, JAG1, JAK2, JAK3, KANK2, KATNAL2, KBTBD8, KCNA5, KCNE4, KCTD14, KIAA0825, KLB, KLF15, KLF2, KLF5, KLHL41, KLK5, KRCC1, LAMA1, LATS2, LEPR, LFNG, LGALS3, LGR4, LMNB1, LOX, LOXL2, LPIN3, LRIG1, LRP10, LRP4, LRRC32, LRRC34, LRRC37A2, LRRC39, LRRN4CL, LTBP1, LTBP2, LTBR, LY6G5C, LYN, MAB21L3, MAFF, MALL, MALT1, MAML2, MAP3K2, MAP3K20, MAP3K6, MAP3K8, MASP1, MBNL3, MCC, MCL1, MDK, MED30, MERTK, MET, METRNL, MGP, MGST1, MID1, MLANA, MLC1, MLKL, MMP14, MORN1, MRO, MSI2, MSRB3, MT1M, MT1X, MT2A, MX1, MYOF, MYORG, MYSM1, NABP1, NAMPT, NAPRT, NBPF10, NBPF14, NEDD4, NEK5, NEK6, NEUROD1, NFIL3, NFKB2, NFKBIA, NFKBIZ, NHSL1, NIBAN1, NID1, NKAIN3, NMI, NOS3, NOSTRIN, NOTCH2, NPNT, NQO1, NR1D1, NR2E1, NRP1, NSUN3, NT5E, NTRK2, NUPR1, NWD1, NXT2, ODAD3, OGFRL1, OGN, OLFML2A, ONECUT2, OR2L13, OSGIN1, OSMR, OXTR, P2RY14, P3H4, P4HA1, PALLD, PAPLN, PARD3, PARD3B, PARD6B, PARP14, PARP9, PBXIP1, PCDH15, PCDHGC3, PCOLCE, PDGFC, PDK4, PDLIM1, PDLIM3, PDLIM4, PDYN, PEAR1, PERP, PHETA2, PHF10, PHKA1, PHLDB2, PI15, PIGA, PIGR, PIM1, PIPOX, PIRT, PITPNC1, PLA2G5, PLA2R1, PLBD1, PLEKHA4, PLEKHG1, PLEKHO2, PLIN1, PLIN2, PLOD2, PLP2, PLPP3, PLSCR1, PLSCR4, PLTP, PPARA, PPP1R3C, PPP1R3G, PRDM1, PRDM16, PRELP, PREX2, PRMT9, PROS1, PRRX1, PRSS23, PRSS35, PTAR1, PTGS2, PTPRZ1, PYGL, RAB11FIP1, RAB13, RAB27A, RANBP17, RANBP3L, RBM15, RBM28, RBMS3, RDH10, RELL1, RERG, RFX2, RFX4, RGR, RGS1, RHOBTB3, RHOJ, RHPN2, RIGI, RIN1, RIT1, RNASE4, RNF182, RNF217, RNF43, ROR1, RYR3, S100A10, S100A4, S100A6, S1PR1, SAMD9L, SARDH, SBNO2, SCARA3, SDC2, SDC4, SDS, SEMA3C, SEMA3D, SEMA3F, SEMA4B, SERHL2, SERPINB1, SERPINH1, SERTAD1, SFRP2, SIRT4, SIX5, SKIL, SLC11A1, SLC12A8, SLC13A5, SLC14A1, SLC16A9, SLC1A2, SLC1A3, SLC26A2, SLC2A10, SLC30A7, SLC35F2, SLC35F5, SLC39A12, SLC43A3, SLC44A3, SLC47A1, SLC4A4, SLC6A11, SLC6A20, SLC7A10, SLC7A11, SLC7A2, SLCO1C1, SLCO4A1, SLFN11, SLFN13, SMO, SMTN, SNX33, SOAT1, SORBS1, SOX9, SPAG5, SPDYA, SPON1, SPPL2A, SPR, SPRY1, SRGAP1, SRGN, SSPN, STC2, STK17B, STK33, STOM, STON2, STXBP4, SYCP2, SYDE1, SYT10, SYTL4, TAP1, TCAF2, TCF7L1, TCF7L2, TDRD6, TDRD9, TEP1, TET1, TGDS, TGFB2, TGFBR3, TGIF1, THAP2, THBD, THBS1, THSD4, TIMP1, TIMP3, TIPARP, TLCD1, TLCD4, TLR2, TLR4, TM4SF1, TMBIM1, TMEM100, TMEM176A, TMEM176B, TMEM39A, TMEM45A, TMOD3, TMT1A, TNC, TNFAIP3, TNFRSF10B, TNFRSF10D, TNFRSF1A, TNFSF13, TNFSF13B, TP53BP2, TRAF3IP2, TRERF1, TRIL, TRIM21, TRIM22, TRIM25, TRIM4, TRIM69, TRIM7, TRIP10, TRIP4, TRPM3, TRPS1, TSPAN6, TTN, TTPA, TUBA1C, TUBB2B, TUBB6, TUT7, TXNIP, TXNRD3, USP18, USP3, USP53, UTP15, VASN, VAV3, VEGFA, VIM, VN1R2, WEE1, WIF1, WNT4, WWTR1, XRN1, YAP1, YBX3, ZBED6, ZC3H12C, ZFP36, ZFP36L1, ZFP36L2, ZIC1, ZIC2, ZIC4, ZIC5, ZNF117, ZNF165, ZNF200, ZNF304, ZNF383, ZNF396, ZNF419, ZNF432, ZNF483, ZNF516, ZNF534, ZNF551, ZNF620, ZNF665, ZNF677, ZNF844, ZNF880, ZNF92, ZNRF3
